Paper: PMC8516523
Source: Rummagene, which extracts columns of genes from supplementary tables. Genes are given as human symbols even where the study used another organism, and not in the table's order.

Column: JO2021-4279039.nxml--Target
Caption: closely linked tumorigenesis, cell proliferation, and resistance to conventional treatment occur in such circumstances (**Table 1**)  ceRNAs in cancersCYP4Z1E-cadherinRb1, PTEN—ZEB2ARF6CDC6PKM2, EYA2OCT4AITCHTNKSCD44HER2FBXW7HMGA2, c-MycPRKACBKRT19FGFR1INTS6PTEN,AFP, ZEB1RAC1FOXM1FOXQ1ITGB3PRC1LPAR1Vimentin, snailPTENc-MycK-RASMYO6
Genes (22): KRT19 LPAR1 TNKS ARF6 PRKACB FBXW7 ITGB3 CDC6 INTS6 FGFR1 ERBB2 ZEB2 CD44 CYP4Z1 MYO6 PTEN FOXM1 ITCH RAC1 PRC1 MYC FOXQ1
